Gene lists read by software from the paper's tables and supplementary files (Rummagene). Names were converted to human gene symbols, whatever the organism studied; row order is not kept.

Genes (30): ACE, CASP8, CCND1, CD40LG, CHGA, CXCL8, EGF, FAS, FASLG, FOXP3, GHRL, IFNG, IL10, IL13, IL1B, IL1RN, IL2, IL2RA, IL4, IL6, MPO, NFKB1, NOS2, PTGS2, S100A8, SPP1, TGFB1, TLR4, TNF, TP53
Column: ECAM2021-6693472.nxml--Gene_name
Caption: successfully screened out 30 common targets related to LPD and CG. As shown in **Table 2**  The information of common target proteins and their correlation scoreIL1BTNFIL6IL1RNTP53IL10IFNGTLR4CXCL8CD40LGFASIL2RAFASLGPTGS2IL13IL4FOXP3TGFB1S100A8IL2NFKB1NOS2GHRLACESPP1EGFCASP8MPOCHGACCND1

Paper: PMC8075683
